Paper: PMC8766647
Source: Rummagene, which extracts columns of genes from supplementary tables. Genes are given as human symbols even where the study used another organism, and not in the table's order.

Column: fonc-11-790589.nxml--Targets_and_Pathways
Caption: cancer (CRC), esophageal cancer (EC), pancreatic cancer (PC), and some urinary system tumors ( **Table 7**)  Drug resistance related circRNAs of other cancersPKM2SOX9FZD7ABCC1PDK1RUNX2YBX1Wnt/β-cateninpathwaySIRT1JAK2JMJD1CPTENFNTA, KRAS signalingTNFAIP3CCNB1
Genes (13): ABCC1, CCNB1, FZD7, JAK2, JMJD1C, PDK1, PKM, PTEN, RUNX2, SIRT1, SOX9, TNFAIP3, YBX1

Column: fonc-11-790589.nxml--Targets
Genes (7): DKK3, DKK4, FOXR2, NEK2, SCAI, SIK2, YWHAZ
